Paper: PMC5068885 (part 2 of 2)
Source: Rummagene, which extracts columns of genes from supplementary tables. Genes are given as human symbols even where the study used another organism, and not in the table's order.

Column: tp2015214x3.xlsx-Hoja1-Unnamed_4
Caption: Click here for additional data file
Genes (909): ARHGAP33, SLC35B3, EXOSC10, LYN, KCNA2, NCAPH2, ANKRD37, TUB, DAB1, CHL1, CFAP206, TTC23L, CERS6, HTR5A, STAR, KIF5B, FASN, PIP4K2C, KLHDC8B, PTCH2, ZNF549, MAP3K8, DOK5, ALDH5A1, FBXO6, CCL4, STPG4, C12orf75, RRS1, JAML, ZNF738, ZNF480, ARK2N, AEBP1, SCAI, NDUFS7, ARHGEF10, OTUD1, NR1H2, PMPCA, DICER1, TMEM59L, PHACTR4, PLEK, LETMD1, LY6E, SARNP, CDK4, DYNC1I1, MRPL24, TOLLIP, RND3, C9orf78, MYL6B, CFLAR, TADA2A, BICC1, PCSK2, SLC44A5, JPH3, STX4, FAM110B, HSPB3, ELMO1, SCG5, PNMA2, HMGB2, MEAF6, LTAP1, FCGR2A, FXYD1, FNDC5, TUFT1, BAG6, TNFAIP3, ZNF454, UROS, CYTH4, GPATCH3, NPTN, PTGS2, C1S, CHCHD6, LIMK1, ZNF577, QPRT, TYW2, CD38, OGDHL, AP3B2, CDC37L1, TTLL1, PRMT5, ADIPOR2, GOSR2, MKRN2, ARL9, CXCL12, OXSM, ANKRD29, RHBDL2, C1R, SDHA, SLC35D2, KCNH7, FN3K, PDC, PTGDS, NID1, EPHX4, PDCL3, EIF3D, HSPB1, CTXN3, EID1, PIK3R3, PPP1R9A, FUCA1, SLC45A4, GCAT, PRKAR1B, GTF2B, ZFP3, PLAAT2, HEY2, MBOAT7, INPP5F, FAM114A1, SYBU, TMED4, HNRNPU, SGPP2, COPS6, RPUSD4, FLG, LRP12, HSDL1, REEP3, ITPRID2, NEFL, SPTSSB, ORMDL3, PRKAR1A, GMFG, ZFHX4, ARHGAP10, FBLL1, GRPEL1, MAP7, KIF6, TUFM, TYROBP, RRM1, EIF4A3, FIBP, DCAF4, BSDC1, TNPO3, RNF187, GTF2E2, CSF1R, C5orf22, SDSL, KCNAB2, PCP4, GPR162, SEZ6L2, FMO2, LHX6, SPR, CCDC124, PDIA4, HABP4, AGA, CNTN4, MKRN1, FAM50B, ASH2L, GPIHBP1, CLK1, POLE4, USP5, SOSTDC1, NAA50, ALDH1A3, ZFTRAF1, LASP1, PDCD5, RASA2, DPP8, THSD7A, RMND1, ATM, PRICKLE1, RHEB, NR4A1, PXYLP1, FAHD1, CTBP1, PRKCZ, RBM25, CFAP184, HSPA12A, FRMD4B, CALY, CAMLG, ALDH2, CYP51A1, C5orf63, PLEKHH3, CYP46A1, NDEL1, RPUSD3, PDZRN3, HHIP, HMOX2, ALKBH2, PDE1C, BOP1, NAV1, SUMO3, PEX14, GNA15, NELL2, TMEM68, ATP2A2, LINGO2, ADARB1, GLRB, UQCRFS1, CD40, NUDT2, KLF12, C19orf12, TMTC4, ACTR3B, LRRFIP2, NEK7, PLSCR1, CEP128, NXN, SLC2A13, SPIRE2, IDH3B, MLF1, TMEM132C, SLC6A20, ELAVL2, EEA1, C5, TBC1D30, DTNBP1, TMEM169, C21orf91, EEIG2, ST3GAL1, GPT2, ZBTB22, OS9, CITED2, TAPBP, SEMA6A, PPM1M, CPNE9, ARPC2, RGS7, MRPL35, DPYSL3, PDPK1, MOBP, EIF3E, MEST, IFT38, NR4A3, ISCU, GHITM, C11orf87, MOB1A, NAGK, DACT3, WRN, ARC, DLG4, TXNL4B, CABP1, EIF3K, INA, AGK, CECR2, LRP1, SSTR4, CCM2, WDR46, MYO9B, RAPGEFL1, HLA-DQB1, NFE2L1, SURF1, SLCO3A1, PIP4K2B, FBXO2, PLK2, CCK, SLC3A2, SUMO1, SCRN3, TNNT1, PLCL2, NFKBIZ, ITGB8, SLC5A11, NELL1, ZNF804A, RPL22, ACSF3, NSF, CFDP1, VWF, LRRTM1, PPT1, IAH1, SLC44A1, USP20, EPHB1, SBF1, CGRRF1, UNG, CPNE8, ADGRG7, CDK7, MGLL, DTD1, HDHD2, JPT1, CRABP2, TECPR1, CLUL1, ZNF100, HEY1, DOCK5, CHCHD1, BCL2L1, TMX4, ANGPTL4, ZNF347, ARHGAP23, MYO15B, ZNF426, NDUFS3, DCBLD1, ZNF671, DROSHA, FAH, SLC25A12, WIPF1, HCK, GOT1, RMND5A, ATG4C, NMNAT2, MCHR2, CERT1, HLA-DQB2, B3GNT5, SESN3, C4orf33, GPX1, C9orf85, CDK14, FAM180A, PNKD, GADD45B, ATP6V1G1, SLC12A5, SYT4, SCO1, SYCP3, KIT, SPAG7, GABRD, INPP4B, CP, ZNF493, VRK2, ANK1, SLC4A7, CRYM, SPMIP6, FGF12, RAB1A, LDB3, SEL1L3, SPINT2, RUVBL1, SFRP1, GALNT17, ATP6V0B, KCNV1, NEK3, ATP6V1D, KCNA1, CCDC54, CLK4, LSM11, HTR1A, CTNNBL1, PIP4K2A, ANKRD18A, SDCBP, KLHL18, MAP3K13, CCDC146, DLC1, PDK4, PRDX5, ESD, SLC25A13, PIM1, NIPAL4, INPP5A, GREM1, PEX16, TCIM, SLC30A1, SMYD5, ADCYAP1R1, PWWP2B, GRIN2A, CD55, MORN2, AASDHPPT, DCPH1, MRPS7, ADCY2, TPI1, CPLX1, STMN2, PIGN, TRMT1, GGA2, CDO1, TMEM74B, PAFAH1B1, GOLPH3L, WNT7B, TPD52L2, CYTH2, STX1B, ENPP2, SIAE, CYB5B, SYCP2, BYSL, RPS29, PDE10A, EGR3, ARHGDIG, SNRPE, FLT3, ZNF512, AS3MT, APRT, PODXL2, GPSM2, MTX3, NFASC, CBX7, RASL11A, H2AZ2, POLR2E, CTNNA2, ZNF705A, CERCAM, UROD, WDR41, SLC27A5, TCEA3, BRK1, KBTBD12, CRELD2, MAU2, NUDCD3, ZDHHC20, HSD17B3, CAMK4, PIN1, SLC1A1, ST8SIA6, ROCK1, ROGDI, RIC8A, CLMP, RANGAP1, CHRM1, PHKG2, LHFPL5, PPP1R3B, EFTUD2, ADSL, HLA-DRB5, LRRC32, SNX17, PREP, IER2, DGKH, TIPIN, ANO10, SNRNP25, PHYHIP, GPAT4, CDIPT, RBFOX1, NRIP1, RPL7L1, EPN1, HYCC1, NPC1, RFC2, COQ10B, SLC1A5, SNTB1, PENK, LAMP5, WIF1, TRIM4, LHFPL6, TMEM141, DNAJB4, GET3, ABCF3, LCP2, KCNA6, NCALD, LRRFIP1, VSTM2A, PSMD13, FGFR2, ADCK2, CREG2, GPN1, CACNA1E, TMEM160, EHD3, ERLIN1, SLC39A12, CACNG7, BET1, ANKMY2, ETV3, RER1, WNK1, LRP5, CPXM2, GLYR1, FNDC4, PRPF39, TBCC, ADGRB1, CASKIN1, TP53TG5, AHNAK, MAK, LGMN, IER3, CCDC88A, UBE2F, NRSN1, TRAPPC2L, RRP12, AP1S1, CBLN4, ZNF623, TOM1, NRSN2, SLTM, GSTT1, GATD3, C16orf95, LYVE1, PDIA6, TDRKH, VIP, SHMT2, SPRY2, TBX15, HS6ST1, AIFM2, INPP4A, SEPTIN3, ERP29, OSGEPL1, KDR, FXYD7, PHLDB2, UBE2W, KIAA1958, ATP6V1A, KLHDC4, KDM3A, ZNF25, CD44, SF3A3, PLCB4, PKN1, ZNF704, FDFT1, GRIP1, CERK, CDK18, LCMT1, METTL13, ENTPD6, PTPA, NEXN, PFKM, HTR2A, FGFR1OP2, PKN2, RAB40C, GRWD1, SIX1, ZCCHC17, FBXL2, ACP1, PRKCD, ACAT2, CNPPD1, CACNA1C, SLC43A2, SMC5, OPALIN, LRRC61, ACTR1A, KLF4, PSPH, RPA1, LIN7B, RAB2A, PLCB1, SEC61G, FDPS, AKR1A1, HENMT1, DHRS3, OLR1, ICOSLG, OAZ2, PPP2R1A, TNRC18, GNB5, DPYD, DGCR2, TRAP1, ST8SIA1, HLA-DRA, ABCC9, LSM1, ZC3H11A, EBPL, PPIH, IRF8, STX8, AHSA1, SLC25A11, ERBB3, CNPY3, ESRRG, OAZ1, NRG4, EXOSC3, ANKRD22, ZNF708, SMC6, CD248, DERL1, MSH2, CCDC88C, HYCC2, LENG8, ROBO2, DBN1, CALB1, THOP1, NSMCE1, EIF4EBP1, TAFA2, GTF2F1, NSMCE2, STAT6, RIGI, FMO5, TWF2, CAPZA2, PDE4DIP, DDX39A, SLC8A1, TMEM63A, JAGN1, RAC2, CSRNP2, RAC1, ARHGEF25, CCDC28A, SPA17, KCNJ2, GSS, HOPX, ABHD14A, PPP1R7, PDLIM7, AHCYL2, CAMKK2, RNASEH2C, FZD3, POLR2D, ACO1, AP2M1, ZNF83, SELE, ERI2, TRA2A, BEST1, EFR3B, DOK4, SLC13A4, CCT7, SPOP, PNMA1, SIK3, PFN2, CLPTM1L, PRKG2, GUCY1A2, ZNF146, RNFT2, PKP2, ACOT7, SLC7A4, MYT1L, ATF3, SULF1, KLF6, RILPL2, GNPDA2, LYG1, OCIAD2, BRMS1, ATXN10, ABHD16A, SHH, DCAF12, PKDCC, BOLA3, RAPGEF6, SLC35F2, SNF8, LRFN2, LDLRAP1, RASGRF1, GADD45A, FAM20A, LRRC38, SHTN1, ZEB2, KCNH5, KRAS, ABHD10, POFUT4, ADAM22, PPFIA3, SRA1, DNAJA2, WHRN, PCBD1, KLHDC3, C12orf57, FAM91A1, ZMAT4, BBS12, SIRAL1, SRSF7, HAGH, LDLR, CEP95, NHP2, IRF3, AGAP4, ARHGAP17, HIF1AN, SLC25A26, GPX4, TXNL4A, GEMIN7, BPNT2, MEPE, MTBP, LEAP2, TRUB1, NDUFB7, PLEKHD1, ZNF326, GRID2, WLS, SERP2, APLP2, FNBP1, STIP1, TARBP1, CNPY1, CAPS2, ATP6V1C1, ZKSCAN2, LRP2BP, FNBP4, RUNDC3B, NXPH1, MEIS1, MFGE8, RFPL2, BDH1, FGFR3, POLD2, PLD2, RNF8, PNRC2, G3BP2, ATP5F1D, DGKE, VPS72, PTDSS1, CACNB2, SLITRK3, C19orf18, RMND5B, PRXL2B, PAFAH1B2, SYT16, CDC7, LTBP4, NARS2, TIFA, TGFB3, REEP5, PSMB6, DOCK10, LGALSL, SPATA20, GFUS, ST8SIA4, LPCAT4, UBAP2L, SLIT2, EXOSC2, RGS9, DNAJA1, ACACA, CYC1, SERGEF, EGR2, YJEFN3, FZD7, ARPC5L, HMGCR, DOCK1, MANBAL, NCBP2, PBX1, PCSK1, CNDP1, HOOK2, FLOT1, CFAP141, MDH1, WDR47, PCMT1, CYB5D2, DCN, SLC17A7, GAB2, FKBP2, HLA-F, CCNE2, PPDPF, RAB37, CDH8, GABRB3, GFOD2, NXPH2, STK11, TBC1D10A, ARMC6, ZNHIT3, LSM4, SLC60A1, DBNL, ALPP, DLD, MTX2, EIF4B, TMTC2, ETF1, CAMKMT, PPIA, CNTNAP5, FAR1, ZNF483, PARVB, SLPI, SYT2

Column: tp2015214x4.xlsx-Hoja1-Unnamed_4
Caption: Click here for additional data file
Genes (753): ZFPM2, NF1, WASHC4, BTAF1, TGFB1, C1RL, QTGAL, SIAE, IFI30, ZNF652, RBMS1, SLC26A4, ITGAL, PARL, TTC12, SEMA6A, DENND4A, COQ5, C1QB, MRPL1, LIMS1, ETV6, LGALS3BP, UEVLD, COL1A2, F11R, CALB1, TLR3, ZNF354C, PTPN6, RIOK3, PDCD4, NMD3, SOCS6, FOSB, PNPLA6, STEAP4, SOCS2, THYN1, MDH1, ARL13B, FRA10AC1, BLTP1, ORMDL2, SLC38A3, DLL1, MIER3, SLAIN1, FRZB, LIFR, ST6GAL1, PIGW, THAP6, WDR47, STAC2, DPP8, STIM1, JMJD1C, CFAP251, HILPDA, ABHD10, HLA-B, RRAD, FZD7, C5orf24, METTL18, HLA-DPA1, MED13, MARCHF11, IFITM1, ATXN3, POC1B, ATRNL1, PAPSS2, CSRNP3, TOGARAM1, KCNQ5, GMPS, SMAD5, DNAAF2, NTAQ1, AAGAB, ATAD2, SRSF3, ITGB4, TBCC, MRPL42, ACAT2, QTMAN, DOCK8, ATOSA, CCDC14, NKAIN3, RNF144B, IKZF1, NR4A2, ARNT, PSMA1, MAPK3, DDX18, PTPN12, PDPN, PERP, RIOK2, TNPO1, VTA1, OLFML2B, CHN2, BCL6, AZI2, RFTN2, LRRC49, REEP3, MOBP, A4GALT, SERBP1, C4orf33, ARF4, PDE8A, RPF1, MERTK, ATP11A, PYDC1, PSMB9, WASF2, NRIP3, KPNA2, RND3, ERO1A, MFAP3L, TLE4, SPATA6, PPP1R14A, FAM131A, SAMTOR, HCAR3, PLSCR4, CEBPD, TLR2, VAMP1, ADD2, CHML, RB1, PDIA2, CTNNA1, NFIX, MAP3K13, MINPP1, ZNF564, NRG1, PRUNE2, ALG9, SMAD2, EPS8, SWT1, LRPPRC, MAD2L1, TCP10L, CFI, SLC45A4, DOCK1, PCF11, PDK1, PDE2A, ALDH9A1, ATXN1, DLX1, RPL22L1, CACNB4, WASHC1, KLHL32, RAB3B, ANKRD36B, PHYHIPL, SLC38A2, RHD, SPTLC3, IRAK4, SIX1, PBOV1, SVEP1, TRMT61B, ANXA2, ITGA3, TAP1, EXTL2, PPP2R1B, EIF2A, ANGPT2, CC2D2B, CNDP1, NLRP2, SLN, CYP4F11, PCGF5, NIPAL2, VIM, ZDHHC6, ING3, ENC1, DCTN4, SLC35D2, HMGCR, HADHB, NUSAP1, SIRAL1, HPCAL4, SLC39A1, GUCY1A2, MTO1, KLHL5, HSPA1L, SAV1, CDC7, ATL3, IMPA1, HLA-DQB1, TCF12, ITGA2, RAMP3, LARGE1, OSMR, SLC25A15, IFITM3, PPP3R1, OSTN, ZWILCH, CD47, VAMP3, SUCLA2, EIF2AK1, SIPA1L2, TMEM182, VEZF1, PIP5K1B, CPNE8, STAU2, DCTN6, HSPB3, ARL9, NR3C2, FLG, RPS27, FUBP1, PRKCG, SLC38A1, ARRDC3, UBA3, BARD1, ARMC8, UBE2G2, DIPK1A, VAMP4, BBLN, SLC71A1, YEATS4, BBS7, IDH1, ODC1, ICOSLG, CLDND1, MAT2B, ERBIN, KDELR2, FADS2, PLD2, ATG10, PKP2, ID1, ZNF45, THBD, CNGA3, ENPP4, PSMD14, NFIC, NEDD9, CHODL, COPB1, CSF1R, CCL4, TNFSF10, RELN, JAM2, SLTM, UPK1B, RRM1, RFPL2, GREB1L, PPP4R3B, CCNE2, SLC4A3, HDHD2, MARCHF6, ERGIC2, HLA-C, PHACTR4, SELENOF, KCNK9, FAM107B, TIAM1, DPP10, CLGN, HLA-DPB1, MOB3B, SLC9A2, TALDO1, CCDC50, STMN2, CASP7, RMI1, PPP6C, RNF157, RAP1A, DRC2, CEP170, PFKFB3, FERMT3, MRAS, GADD45A, PDK4, SERPIND1, SEMA6D, NPY, ZNF570, GPSM2, SIK1, ST3GAL6, ABHD6, HAT1, GNA15, PHLDA1, TMTC2, DOCK2, CMC1, BCKDHB, ANKRD18A, SOCS1, SLC39A9, FBXO28, CCM2, MCM5, DIP2B, RIPOR2, RSPO3, POLI, SLC44A3, UGDH, MBTD1, SSBP4, MSMO1, PHLDB2, POU6F2, CUL3, NR1D2, MTIF2, TRAPPC1, RGS2, CERS2, CNOT8, ZNF322, STAM, SACM1L, GKAP1, METAP1, MCTP2, GAPVD1, ENOSF1, OSGIN2, DEPTOR, LAMTOR3, TNFAIP3, WFS1, STAT3, MED17, RHEB, TNKS, RABEPK, BHMT, KCNA1, RWDD3, AFTPH, CAPRIN2, DNAJC19, SAMHD1, ADAMTS8, CHCHD2, NET1, KCNG1, SNX6, FGF5, ARHGAP12, BMPR1B, LMLN, NEO1, PPIC, ZHX1, PRKD1, GPR84, TGFBI, NR4A1, GALC, TOB1, CASP6, TRIM23, ZBED8, KIF13B, NSMCE2, FBXO4, GSTM3, C10orf90, USP38, OSBPL3, KCTD16, BLZF1, CCDC146, FUT8, RAB20, TMEM45A, UGP2, TCF7L2, OMA1, DBI, PAIP1, CFAP298, GPN1, SKIC2, DCDC2, TSPYL5, PPIH, RTN4IP1, CHGA, IRF2, ROCK1, KCNE4, KDM3A, APOC1, NEDD1, VASN, FABP2, STX11, SELE, SHLD1, NAA20, HSPA4L, ARHGEF3, DSCC1, ZBTB11, MBD2, RAPGEF5, DOCK7, CPNE9, CCNG1, CCNB1IP1, DAZAP2, LEO1, FAM76B, DCPH1, CDC42BPA, PPP1R8, GTPBP10, SCIN, DAPP1, PREX2, PABPC1, NT5C2, IER2, LRRCC1, TF, RDX, FOS, IFIT5, DOK5, CD44, MARCHF3, SYPL1, C2CD4C, ZNF844, NDRG1, MDGA2, ECH1, MYD88, ZDHHC20, PPWD1, BIRC3, DACH1, SRSF2, HSPA2, PTCH2, RGS20, G2E3, GSTM1, PSMB8, ZNF415, TSPAN12, ASS1, SEMA3D, MRPL20, GDI2, GNA13, ADA2, TRERF1, FZD3, CPNE6, ANGPTL4, RPA1, MYC, RPF2, CSRNP1, C14orf119, RO60, NDUFAF4, GAL3ST1, ITPR2, FBXO32, NFIL3, SDCBP, USP33, ROCK2, MCEE, QNG1, TMX1, ZNF302, KRTAP10-4, ISLR2, PCGF1, NRP2, AGTPBP1, TRAF3, ATF7, HMGCS1, CELF5, URI1, TIPIN, CEPT1, XRCC6, ZNF146, CYBRD1, CNTN5, HIGD1A, RMND5A, PPFIA1, NAP1L1, PPIL3, KBTBD12, SCAI, PRKAB2, PRR5L, LTA4H, ST18, RNF141, GTF2B, ZC3H6, XPOT, NFKB1, WDR89, C1QL2, CLK1, CCP110, ATP6V1A, BMP4, CCNL1, HES1, IFT81, PDYN, DOP1B, HLA-DRB5, PIK3IP1, RICTOR, PLPPR1, PIGX, RPP40, CBLN2, TMF1, AMN1, LDLR, CYRIB, ATF3, OLR1, CD300A, IRF1, SLC19A3, AFF1, JMJD6, PYGL, BBX, EIF3D, RETREG1, SLPI, EPB41, SLC16A7, FCF1, CPLX1, PPP1R3B, ENPP6, CNTN2, ACVR1C, SERPINE1, FYRD1, CD14, HIPK3, MRPS18C, AP3M1, NUDT14, SLC71A2, MRPL48, EEF1A1, SMOC2, LPGAT1, BNC2, IVNS1ABP, IL34, IFIT1, FLT1, SNRPE, GJA1, LRRFIP1, LITAF, INTS12, PCNA, PTAR1, IFRD1, ESRRG, CTSC, SESTD1, OSTF1, ZFP36L1, KLF10, ARMH3, MIS18BP1, MR1, EFNA5, BHLHE40, GAB2, ERRFI1, DNAJC10, PBX3, PDIA4, PCNT, ITIH5, MANEA, THG1L, SMPDL3A, JKAMP, CD180, PPP2R2A, RHOG, MND1, SPPL2A, BICC1, MCAT, SCARA3, FOSL2, ADAMTSL3, RCHY1, RASD1, PAK1IP1, PMP22, SPRY2, MED7, ABHD3, FCGR2A, FGF1, DAB2, ADPRHL1, NCOA5, PLOD2, SLC8A1, WASHC5, ZNF92, LIPA, RORB, GPR146, STAM2, TSN, SESN3, SLC39A14, TGFBR2, VCAM1, SCN1B, UCHL5, EPSTI1, IRAK3, GSN, GABRA1, ZFYVE16, NSA2, IL6ST, OPN3, GFM1, LDLRAP1, TRA2B, KLF6, NUDCD2, BNIP3, OXR1, ASCC1, LAYN, RNF13, MFGE8, TET1, C15orf61, MED21, EFNA1, MED1, HERPUD2, KCNA2, NPNT, BNIP3L, CHRAC1, FAM180A, ATP5PB, CKS1B, KIF25, FAM86B1, KCNAB3, NKG7, ANKRD13A, SEMA4A, MTMR6, SOCS3, GADD45B, PRRC1, FAM90A1, DROSHA, DCLK3, LARP4, RGS5, ZNHIT3, CEP97, HLA-DRA, THBS2, TMEM126B, PNPLA8, LDHA, WLS, NR4A3, BTBD1, ERP44, PIK3CB, PSMC6, PPIF, SLC7A2, FSTL1, SLC47A1, STUM, FLNC, VEGFA, PLPPR2, TRA2A, C21orf91, STXBP5, ELOVL6, VCPIP1

Column: tp2015214x5.xlsx-COMMONSrepeat-Unnamed_6
Caption: Click here for additional data file
Genes (182): MMP21, CNTFR, RFPL2, LRP1B, RAB8A, GATAD2A, TEKT4, OSBPL11, RUBCNL, SNF8, ZNF837, OST4, ZNF155, KDM3B, ZFPM1, RNF149, CCND2, ZNF844, PCDHGA3, PTCH1, MAN1C1, LPCAT4, KIF13A, PRKACA, OPRK1, TNK2, DLL1, FBLN7, FARP2, MATN4, PIP5K1A, TTC39B, EXOSC4, GGNBP2, DPY19L3, TRIB1, TCFL5, GFRA2, NCEH1, ASH2L, PYGL, PRKAR1A, UBTF, THG1L, PHF21A, PIWIL1, EPS8, CYB561, CREBBP, ZNF296, FDFT1, SPSB1, GABRB3, TMEM177, EEF1AKMT2, CDYL, TLK2, SUMO3, KRTAP10-4, SLC1A2, NXN, ITPRIPL2, DMC1, SALL3, SELENON, RWDD1, DCHS2, ATP5MC1, FIGN, ZNF257, RORA, FOXC1, CDH2, MOV10, VASN, CDK12, FNDC1, HSPB8, SIDT2, KIRREL1, UBXN2B, RCC2, SLC16A3, PHF12, SLC15A3, ZBED5, TRIM4, RAI14, TNNI3, LSM14A, FERMT3, UBE2G2, SEC22B, RABL6, NAGK, EMX1, NACC2, MED13, LTBP1, CEP72, EIF3C, LDB1, NFIX, CD82, NEO1, MAPK8, FKRP, RAN, GMEB2, CYFIP1, MED17, ZNF256, TFAP4, CDH22, ITPKB, FAM167A, PLPP7, PTPN9, GAB2, STK25, DYNC1I1, YTHDC1, PPM1A, RPF2, LMO4, GPT, ZNF331, MFNG, CD40, DPYSL4, SPMIP6, STAT5B, LTBP4, GREM2, FBLN1, GPBP1, KDM3A, DGKD, TSC22D1, TAFA5, FAH, FAM110B, RSPH3, RAI1, MN1, CYRIB, PDCD6IP, GRM7, PTGER1, TAF4, CBFA2T3, SLC46A1, CCNL1, MAD1L1, KLHDC7B, GSE1, SOX11, TLE4, DPP7, MICAL3, RNF113B, NOX5, FAM78B, EPAS1, HABP4, RHEB, DENND4B, YTHDF3, GTF2I, CCDC190, PLEC, CTTNBP2, TACC1, TRAPPC9, FAM13C, ATP9A, CELF2, TPD52, PSMD11, DMRT2, ABL2, SLC6A15

Column: tp2015214x5.xlsx-COMMONSrepeat-Unnamed_7
Caption: Click here for additional data file
Genes (337): ITPKB, GRM7, CD82, SUSD5, SIRT3, RNF149, LTBP4, NTSR1, ZMIZ1, EXD3, KBTBD13, RASIP1, TIMM9, SLC7A9, TIMP2, HPS3, KCNT1, UBE2G2, ITPRIPL2, ZFAND2A, PIP5K1A, SPIDR, SAE1, SOX11, SLC46A1, AGAP1, CREBBP, GPLD1, ZFPM1, GREM2, TMCC1, BACE2, ALDH1A1, VPS35, PRKACA, SCARA5, CDH22, MAN1C1, TLE1, PLCH1, SGCZ, TLE4, PTPRN2, FBLN1, PLS1, OPRK1, TNNI3, PLXDC2, BICD1, KLHL26, GFPT2, RUFY4, NR2F1, MN1, ING2, ZNF331, FERMT3, MARCKS, MYO6, IMPACT, AFF1, LRPAP1, SLC16A3, CELF2, ZBED5, STAG1, PLA2G6, NETO1, KDM4B, EMX1, ARID4B, RNF103-CHMP3, HSPB8, SCFD2, TOX, CYRIB, SLCO2B1, RABGAP1L, OPCML, SIL1, FAM13C, AACS, CATSPER4, ZNF689, CYP2A7, LAPTM4B, FIGN, FARP2, PYGL, PDCD6IP, LMNB2, CCDC190, YTHDF3, ESPN, CTTNBP2, TEKTL1, YES1, GTF2I, NCOR2, LMO4, PFN2, HS6ST1, ZNF155, EPAS1, ANP32A, CDYL, SLC6A15, STARD13, KIAA0825, SPSB1, CHLSN, S100PBP, HOOK3, PRRT4, HECTD4, GGNBP2, INPP4B, ADD3, STK25, TAFA5, TSC22D1, AKAP10, FDFT1, TTC28, NACC2, GPT, CDK12, PHF12, PRKAR1A, MEIS1, ZUP1, RAI1, PLPP7, CTDP1, ZNF844, NFIX, OSGEPL1, BICRA, POMC, ABCC8, SCNN1D, ZNF544, ABI2, ZNF570, ZNF687, INPP5A, SPATC1L, CPLX1, RABL6, SHC2, FAM110B, HABP4, PTGER1, GATAD2A, ADAMTS17, NXN, TAF4, CEP72, DRC9, ADAMTS2, LLGL2, CNTFR, AMH, RER1, NSUN7, PLPPR3, SBF1, PRKN, KALRN, PAX7, NME7, TDRKH, DMC1, CBFA2T2, HTT, ZNF709, NPIPB7, TTC39B, DPP7, NUP43, BTNL9, KIRREL1, SNF8, CDK1, RFPL2, PSMD13, L3MBTL4, CYFIP1, SATB1, ATP8B3, ZNF763, PRKAR1B, DPP6, EMX2, ASB5, ZNF587, PDE2A, HCN2, TLE2, DOK2, NCEH1, TPD52, TLK2, PTCH1, RDH10, EXOSC4, RWDD1, NPLOC4, TRIM4, LRMDA, DNHD1, KDM3A, SIDT2, MAPKAPK5, ARHGEF2, SAMD5, DLL1, GABRB3, KLF13, ACSL6, NECTIN3, UBTF, STAP2, MATN4, NT5C3A, NEO1, DMRT2, GRM5, PHF21A, EFHD1, ITIH5, CYB561, FCGBP, CCDC40, RPA3, BCL3, P4HA1, TBCD, SPEN, STAT5B, NF1, ABL2, TNK2, FKRP, SDHA, ZNF296, HSPA4, ANTXR2, FAM167A, LRP5, SLC1A2, KIF13A, OTUD7A, ANKRD33B, WWOX, PIWIL1, ASH2L, RSPH3, DENND4B, ODAD3, THRAP3, TMEM50A, GAB2, TMEM232, SNTG2, PRDM2, GPBP1, SALL3, COL23A1, LTBP1, YTHDC1, KDM3B, HDAC4, UBXN2B, BCL11B, LRP1B, JSRP1, MTCL3, TTC27, FBLN7, SULT4A1, LSM14A, RUBCNL, ERC1, DNAJB13, CASZ1, CNTNAP2, DPY19L3, CTNNBIP1, ARMC9, SFI1, PLCD3, RCC2, FANCC, HSF1, CFAP74, KCNQ1, TACC1, PTPN9, FAM78B, MED17, PLEKHA7, ARFGEF1, LDB1, TRAPPC9, INSR, DGKD, PPM1A, TSPEAR, MED13, BANP, SEC61A2, MAD1L1, TANC1, EIF4EBP1, TCF25, ZNF837, SPMIP6, PACRGL, PPP4R1, CCNL1, RORA, NUDT1, CDH2, DNAI4, IGHMBP2, EXOC6, SELENON, GEMIN5, TMEM132D, BNC2, SORCS2, HMOX2, MMP21, ZNF257, GSE1, RAI14
